Paper: PMC10522707
Source: Rummagene, which extracts columns of genes from supplementary tables. Genes are given as human symbols even where the study used another organism, and not in the table's order.

Column: 41467_2023_Article_41761.nxml--Target
Caption: and the right cranial lung following inoculation with NL63 (A), OC43 (B), or ancestral SARS-CoV-**2**  Panel of Syrian hamster primers against host response genesPRF1GZMBGATA-3IL-4IL-5IL-13ROR-γ-TIL-17IL-22FoxP3IL-10TGF-β1CD19AIDBCL6IL-1βTNFIL-6
Genes (12): CD4, CD8A, CXCL10, CXCR5, IL2, IRF1, IRF2, IRF3, STAT1, STAT2, TBX21, TLR3

Column: 41467_2023_Article_41761.nxml--Target_1
Genes (13): AICDA, BCL6, CD19, GZMB, IL10, IL13, IL17A, IL22, IL4, IL5, IL6, PRF1, TNF

Column: 41467_2023_41761_MOESM4_ESM.xlsx-Fig_2A_S_Fig_4A_5A-Unnamed_0; 41467_2023_41761_MOESM4_ESM.xlsx-Fig_2B_S_Fig_4B_5B-Unnamed_0; 41467_2023_41761_MOESM4_ESM.xlsx-Fig_2C_S_Fig_4C_5C-Unnamed_0
Caption: Source Data
Genes (14): CD19, CD4, CD8A, CXCL10, IL10, IL2, IL6, IRF1, IRF2, IRF3, STAT1, STAT2, TLR3, TNF

Column: 41467_2023_41761_MOESM4_ESM.xlsx-Fig_7A_S_Fig_10-Unnamed_0; 41467_2023_41761_MOESM4_ESM.xlsx-Fig_7B_S_Fig_11-Unnamed_0; 41467_2023_41761_MOESM4_ESM.xlsx-Fig_7D_S_Fig_12_S_Fig_13-Unnamed_0
Caption: Source Data
Genes (25): AICDA, BCL6, CD19, CD4, CD8A, CXCL10, CXCR5, GZMB, IL10, IL13, IL17A, IL2, IL22, IL4, IL5, IL6, IRF1, IRF2, IRF3, PRF1, STAT1, STAT2, TBX21, TLR3, TNF
